Source: Rummagene, which extracts columns of genes from supplementary tables. Genes are given as human symbols even where the study used another organism, and not in the table's order.

Genes (8): ST8SIA3, ST8SIA2, ST6GALNAC3, ST6GALNAC1, ST3GAL1, ST8SIA4, ST3GAL3, ST3GAL2
Column: DataSheet1.pdf-0-Gene_Symbol

Genes (20): ST6GALNAC6, NEU4, ST6GAL2, ST8SIA5, NANP, NEU2, SLC17A5, ST6GAL1, ST3GAL6, GNE, ST6GALNAC2, ST8SIA1, ST6GALNAC5, NEU3, ST8SIA6, GLB1, ST3GAL4, SLC35A1, NEU1, ST3GAL5
Column: DataSheet1.pdf-1-ST6GALNAC4

Genes (19): GALNT8, GALNTL6, CMAS, GALNT3, GALNT15, B3GNT6, NPL, GALNT1, B4GALT5, GCNT1, GALNT13, GALNT5, CTSA, GALNT9, C1GALT1C1, GALNT18, GALNT2, GALNT6, GALNTL5
Column: DataSheet1.pdf-2-NANS

Genes (20): GALNT4, CLN6, ABCA2, C1GALT1, C20orf173, HEXB, GALNT17, GALNT7, GM2A, HEXA, GALNT11, GALNT12, GALNT10, ITGB8, GCNT3, B3GALT4, GALNT16, GALNT14, B4GALNT1, B4GALT6
Column: DataSheet1.pdf-3-GCNT4

Genes (19): SELP, CD33, B3GNT3, SIGLEC7, SIGLEC6, ADIPOQ, SIGLEC10, SIGLEC8, CD22, SIGLEC9, AGRN, SIGLEC16, FCN1, SIGLEC14, SIGLEC12, SELE, SIGLEC5, SIGLEC11, SIGLECL1
Column: DataSheet1.pdf-4-MAG

Genes (18): CHST2, B4GALT4, RTN4R, B4GAT1, B3GNT4, PSAP, CHST6, SLC17A4, CHST5, B3GNT7, SLC17A2, SLC35D2, EPDR1, GNS, CLIP3, SLC17A3, SLC17A1, CHST1
Column: DataSheet1.pdf-5-B3GNT2

Genes (5): SELE, HEXA, ST6GALNAC6, ST3GAL1, NANP
Column: DataSheet1.pdf-363-HEXA_HEXB

Genes (109): NANP, ADIPOQ, ST8SIA2, GALNT4, B3GNT4, SIGLEC12, SIGLECL1, SLC17A1, GALNT10, GCNT1, SIGLEC5, ST6GALNAC2, GNE, C1GALT1C1, HEXB, ST6GAL2, NPL, GALNT12, GALNT17, SIGLEC7, C1GALT1, CD22, GALNT13, CTSA, ST6GAL1, SELP, GALNT6, ST8SIA1, NEU4, CD33, GALNTL6, GALNT2, SLC17A2, ST3GAL6, GALNT14, B3GNT7, GALNT9, SLC17A3, NEU3, PSAP, B3GALT4, GALNT15, GNS, GALNT7, CLN6, B4GALT6, SIGLEC16, ST3GAL3, B4GAT1, SIGLEC9, SELE, ST6GALNAC3, GALNT5, GALNT1, MAG, ST3GAL5, GALNT16, SIGLEC6, NEU1, CHST5, FCN1, RTN4R, SIGLEC11, ST3GAL4, B3GNT3, SLC17A4, NANS, B3GNT2, SLC35D2, ST6GALNAC6, GALNT3, EPDR1, GCNT4, CMAS, ST3GAL2, GALNT18, SIGLEC8, ST8SIA6, CHST2, SLC35A1, CHST6, GALNT11, HEXA, ST3GAL1, B4GALT4, SLC17A5, C20orf173, CHST1, B3GNT6, GLB1, ST6GALNAC5, CLIP3, ST8SIA3, ST6GALNAC1, B4GALT5, NEU2, ABCA2, AGRN, ST8SIA4, ST8SIA5, SIGLEC10, B4GALNT1, ITGB8, SIGLEC14, GM2A, GALNTL5, GALNT8, GCNT3, ST6GALNAC4
Column: DataSheet2.xlsx-Sheet1-Gene_Symbol

Paper: PMC12061707
